Paper: PMC5326550
Source: Rummagene, which extracts columns of genes from supplementary tables. Genes are given as human symbols even where the study used another organism, and not in the table's order.

Column: peerj-05-3046-s008.xlsx-Sheet1-Unnamed_1
Caption: balance in both our data and the exome data from the 1000 Genomes Project (**Table S8**)  Potentially deleterious no-calls  Click here for additional data file
Genes (8): PTEN, MSH2, TP53, BARD1, ATM, POLE, SDHA, APC

Column: peerj-05-3046-s001.xlsx-Sheet1-Table_S1_Brief_descriptions_of_36_genes_and_associated_diseases; peerj-05-3046-s005.xlsx-Table_S5-Table_S5_Overview_of_variants_in_analytical_validation_stratified_by_variant_type_and_gene
Caption: by NCCN or other professional societies. Further details regarding the panel are available in **Table S1**  Brief descriptions of 36 genes and associated diseases  Click here for additional data file
Genes (36): MSH6, TP53, VHL, RAD50, RAD51D, BMPR1A, NBN, STK11, MSH2, CDH1, SMAD4, APC, MUTYH, POLE, SDHA, BARD1, CDKN2A, PMS2, MRE11, ATM, CHEK2, CDK4, BRCA1, MEN1, RET, SDHC, BRCA2, MLH1, GREM1, RAD51C, BRIP1, EPCAM, SDHB, PALB2, POLD1, PTEN

Column: peerj-05-3046-s004.xlsx-SNVs_indels-Unnamed_2
Caption: reference panel from the National Institute for Biological Standards and Control (N = 7) (**Table S4**)  Examples of mutation-positive samples in validation  Click here for additional data file
Genes (17): APC, STK11, MLH1, BRCA1, PTEN, RET, ATM, MUTYH, VHL, PALB2, PMS2, CHEK2, BRCA2, SDHA, SDHB, MSH6, MSH2

Column: peerj-05-3046-s004.xlsx-CNVs-Unnamed_2
Caption: reference panel from the National Institute for Biological Standards and Control (N = 7) (**Table S4**)  Examples of mutation-positive samples in validation  Click here for additional data file
Genes (15): APC, RET, STK11, CHEK2, MLH1, PMS2, EPCAM, MUTYH, PALB2, VHL, BRCA1, BRCA2, MSH2, SDHB, ATM
